Source: Rummagene, which extracts columns of genes from supplementary tables. Genes are given as human symbols even where the study used another organism, and not in the table's order.

Genes (260): TFAP2B, HNRNPUL1, TRIM39, STMN1, SMARCA2, OTX2, AXIN2, SASS6, RFPL2, ERCC6, ZNF280B, TFCP2, CCNK, ZNF347, TSEN34, BMP6, DDB2, TMEM200A, CFAP58, H2BC8, UBE2O, EMC6, MT-CO3, DERA, CORO7-PAM16, LRRC59, IWS1, EML5, DCDC2, MADD, TLN2, PSME2, FERRY3, SDHD, FUNDC2, ACBD5, HNRNPCL4, CHAF1A, WDR7, PSMG2, TP53INP1, CHCHD1, MTUS1, RGS2, SANBR, SOS2, MCFD2, TCF3, ABI3BP, CCND2, WEE2, TFB1M, RFC2, ACCSL, AP2S1, TUBB8, LRRFIP1, PRAMEF5, LONRF1, TRIM43B, GARS1, EIPR1, UCK1, CHFR, ASF1B, GAREM2, CCDC186, HILPDA, USP42, BBS5, U2AF1, CDKL2, ANKRD7, GLIPR1, EMILIN2, GRHL2, MYLK3, FAM13A, GOLGB1, HYCC1, KTN1, KIFAP3, SLC43A3, SNAI3, QNG1, SLC61A1, TSLIG1, KIT, SUSD3, UNC13C, PRAMEF1, IL17RD, SYNJ2, GRIN2B, PRAMEF20, RAB28, CCK, KIAA0232, SHISA5, GLA, IMMT, GIGYF2, FMN1, FANCI, LOC102724594, ORC4, PROSER1, PRNP, TPRG1, DIRAS3, ZNF805, MYRIP, ITSN1, BICD2, ZNF841, ADD3, EAPP, NRF1, ARMH3, AP4M1, SUZ12, CENPU, MYG1, TIPIN, MPG, REC114, PDP1, CRLF3, DERL2, SLX4IP, DRC11, ELMO2, EGLN2, KGD4, PRAMEF27, ZNF343, RFPL4AL1, EIF5, KPNA7, GDAP2, INPP4B, RND1, PSMC3IP, RBAK-RBAKDN, NOP10, IFRD1, DEGS2, RS1, COLGALT1, BEX3, SGK3, UHRF1, ARHGAP29, ZNF551, PRAMEF12, PPL, AURKA, RC3H2, SRSF8, TMEM74, RAB36, FAM151A, TOX2, TCL1A, ALDH5A1, IPO8, SSU72L1, SLC7A6, RAB12, FLOT1, TRMT1L, LOC112694756, CENPS, NFKBIA, ISOC1, ECT2, TTC33, PYROXD1, RAB11FIP1, FOXK2, KHDC4, LRRC49, SLC12A2, KLF10, TPBG, ACYP1, DYNC1I2, ATP10A, CHSY1, CRLS1, ADI1, TAF11L12, LIMA1, NLRP4, FAM220A, ANKRD54, CHCHD2, DPPA2, TEX19, CDC42SE1, STAT3, ENTREP1, SLC4A7, UBN2, PLA2G12A, GCFC2, NCBP2AS2, SMCO1, VAV3, FBXL3, DAAM1, SCYL3, TUBB8B, PURB, H3Y1, PRAMEF8, CTR9, NDUFC2, HMGN1, CKMT2, LRRC41, CTTNBP2, TRIM52, ZNF679, HNRNPCL3, SLC25A51, TCEAL9, MT-CO2, GNPAT, ARHGAP32, CCDC110, PIH1D1, MDH2, SOCS7, NLRP13, OLFML1, MAPK10, THAP11, HMGXB4, CSRNP1, ZCCHC7, NTMT1, UBE2Q2, HNRNPCL2, ALKBH3, ANKRD13C, COX16, WDFY2, TFAP4, TMEM179B, C3orf49, RFPL4A, EPB41L2, DNAH14, OOSP4A, THEMIS, XPOT, PDCL3, GAB1, DNMT1
Column: supplementary_table_3.xlsx-Sheet1-Gene; supplementary_table_2.xlsx-all_DEGs-gene
Caption: Supplementary Table 3

Genes (50): DDB2, GAREM2, CHCHD1, ATP10A, ORC4, RAB11FIP1, ANKRD54, ASF1B, BEX3, PSMC3IP, ARMH3, MPG, NTMT1, SDHD, HILPDA, ANKRD13C, PLA2G12A, TPBG, DERL2, COLGALT1, ZNF805, CSRNP1, ZNF841, CKMT2, SCYL3, CDC42SE1, TSLIG1, RAB28, CDKL2, PSMG2, SMCO1, AP4M1, DPPA2, SANBR, PYROXD1, MYG1, TRIM39, EAPP, LOC112694756, KIAA0232, RC3H2, RAB36, ISOC1, SLC7A6, PURB, TRMT1L, TTC33, RFC2, MCFD2, TSEN34
Column: supplementary_table_4.xlsx-Sheet1-gene_name
Caption: Supplementary Table 4

Paper: PMC10160532
